Gene lists read by software from the paper's tables and supplementary files (Rummagene). Names were converted to human gene symbols, whatever the organism studied; row order is not kept.

Genes (76): ACTB, ACTC1, AFP, BRIX1, CD34, CD9, CDH5, COL1A1, COL2A1, COMMD3, CRABP2, CRIPTO, DDX4, DES, DNMT3B, EOMES, FGF4, FGF5, FLT1, FN1, FOXD3, FSHR, GABRB3, GATA4, GATA6, GDF3, GFAP, GRB7, HBZ, HSD3B1, IAPP, IFITM1, IFITM2, IL6ST, ISL1, KIT, LAMA1, LAMB1, LAMC1, LIFR, LIN28A, MYF5, MYOD1, NANOG, NES, NEUROD1, NODAL, NOG, NR5A2, NR6A1, OLIG2, PAX4, PAX6, PECAM1, PODXL, POU5F1, PTEN, RAF1, REST, RUNX2, SEMA3A, SERPINA1, SFRP2, SOX17, SOX2, SST, SYCP3, SYP, TAT, TBXT, TERT, TFCP2L1, UTF1, VIM, WT1, ZFP42
Column: pone.0144029.s011.docx-0-Gene_symbol
Caption: Low-Density Array (TLDA) cards with 96 different TaqMan assays designed for pluripotency assessment [27] (**S6 Table**)  Abbreviations and names of all genes included in the TLDA evaluation (Fig 1 and S7 and S8 Tables), qPCR analysis (Figs 2 and 3, S3 Fig and S2 and S3 Tables) and RT-PCR analysis (S2 Fig and S1 Table).(DOCX)  Click here for additional data file

Genes (86): ACTC1, AFP, BRIX1, CD34, CD9, CDH5, CDX2, COL1A1, COL2A1, COMMD3, CRABP2, CRIPTO, DDX4, DES, DNMT3B, EOMES, FGF4, FGF5, FLT1, FN1, FOXA2, FOXD3, GABRB3, GAL, GATA4, GATA6, GBX2, GCG, GCM1, GDF3, GFAP, GRB7, HBB, HBZ, IAPP, IFITM1, IFITM2, IL6ST, INS, ISL1, KIT, KRT1, LAMA1, LAMB1, LAMC1, LEFTY1, LEFTY2, LIFR, LIN28A, MNX1, MYF5, MYOD1, NANOG, NES, NEUROD1, NODAL, NOG, NR5A2, NR6A1, OLIG2, PAX4, PAX6, PDX1, PECAM1, PODXL, POU5F1, PTEN, PTF1A, REST, RUNX2, SEMA3A, SERPINA1, SFRP2, SOX17, SOX2, SST, SYCP3, SYP, TAT, TBXT, TERT, TFCP2L1, TH, UTF1, WT1, ZFP42
Column: pone.0144029.s012.doc-0-GENE
Caption: than the cell line, indicating differences in gene expression profiles between the culture conditions (**S7 Table**)  Comparison of gene expression by hES cells cultured in suspension versus hES cells cultured on human foreskin fibroblasts.A list of gene names and abbreviations can be found in S6 Table.(DOC)  Click here for additional data file

Paper: PMC4667967
